Paper: PMC11869404
Source: Rummagene, which extracts columns of genes from supplementary tables. Genes are given as human symbols even where the study used another organism, and not in the table's order.

Column: 13148_2025_1847_MOESM2_ESM.xlsx-Table_S2-Unnamed_3
Genes (162): ADPRH, AEBP1, AMH, AMIGO2, AMN1, ANKRD29, ANXA2R, APBB1IP, ARHGAP4, ARHGDIA, ARPC1B, ATP2B4, ATP5MC2, ATP6V1C2, ATP8B3, AVPR1B, B3GALT4, B3GNT2, B3GNT6, BCAT1, BCL6, BHMT, C16orf54, C1orf115, CACNA1A, CACNB2, CACNG8, CALCB, CAPN2, CBX6, CCDC177, CCND2, CCNI2, CCR7, CD1D, CD6, CD70, CDK11B, CELSR3, CHRNA3, CIB2, CLDN10, CNKSR2, COLGALT2, CPNE8, CTPS1, DGKG, DGKZ, DHH, DMRTA2, DRC11, DUSP9, EBF3, EMX1, EVX1, FABP3, FERMT1, FGF3, FOXB2, FOXE3, FOXK2, FZD1, GALR3, GDF6, GDNF, GRIN2A, H1-1, HMX2, HNF1B, HOATZ, HOXB4, HOXC4, HPCAL1, HPCAL4, HPSE2, HSF5, ICAM1, ICAM5, INA, IRAK3, ISL2, ITGAL, ITPKB, JCAD, KCNA3, KCNC2, KL, LAMB1, LINGO3, LRRC34, LRRC8D, LTB, LYNX1, MAOB, MMP9, MOB3A, MX2, MYCBPAP, MYO15B, NEUROD2, NID2, NIN, NOTCH3, NPHS2, NRN1, NXPH4, ODAD3, OPLAH, OSBP2, PAOX, PAX6, PDCD6, PDGFD, PER1, PGBDF, PHF11, PNMA8B, PPP1R16B, PPP1R3C, PRDM16, PRKCB, PROM1, PRPH, PTPN7, RAB4A, RAC2, RAPGEFL1, RASAL1, RNF207, ROPN1B, RPRM, SCRN1, SERP2, SERPINB6, SERPINB9, SHH, SHOX2, SIM2, SPOCK1, STOX2, SYT6, TBR1, TBX18, TCF21, TCL1A, TMEM171, TNFRSF10C, TNFRSF18, TNK1, TNS1, TNXB, TOX2, TTBK1, UPK3A, VAMP5, VAV2, VILL, VSTM2B, ZBTB46, ZDHHC1, ZIK1, ZNF518B
